Paper: PMC3170641
Source: Rummagene, which extracts columns of genes from supplementary tables. Genes are given as human symbols even where the study used another organism, and not in the table's order.

Column: 1471-2164-12-422.nxml--Marker_Human_gene_symbol
Caption: To illustrate this outcome, portions of the virtual genome map for MEU**5**  Portions of the virtual genome map for tammar wallaby chromosome 5 (MEU5)ptrMAP3K15. . . *CXADRUSP25NRIP1SAMSN1. . .cenASB9ASB11PIGAFIGFPIRBMXACE2TMEM27CA5BZRSR2AP1S2GRPRS100GCTPS2BREAKPOINT7MORN1RER1PEX10PLCH2PANK4HES5C1orf93MMEL1AL831784.17ACTRT2PRDM16TPRG1LWDR8TP73CCDC27LRRC47KIAA0562DFFB...LENG8LENG9LAIR2FCARGP6qtr
Genes (41): PIR, ASB9, CCDC27, CEP104, SAMSN1, GP6, DFFB, PLCH2, GRPR, TPRG1L, AP1S2, LENG8, MAP3K15, S100G, ZRSR2, CLTRN, MMEL1, LRRC47, PRXL2B, PANK4, ACE2, RER1, WRAP73, PEX10, TP73, PRDM16, ASB11, VEGFD, LAIR2, ACTRT2, CA5B, PIGA, LENG9, MORN1, FCAR, HES5, BMX, NRIP1, USP25, CTPS2, CXADR

Column: 1471-2164-12-422-S8.XLS-Sheet1-Marker
Caption: the predicted locations in the linkage map of MEU5 range from 0 cM to 232.6**8**  Additional file 8Table S8. The tammar wallaby integrated map  Click here for file
Genes (408): RASSF6, TAB3, STS, XK, NT5C3A, MAP7D2, GAS2, KLHL1, DIPK1A, DLK1, ANLN, XYLT1, KLHL34, WNT2, PRDX4, PAX4, MEF2C, SETD3, DAW1, ZFX, CD81, HBB, ANOS1, MAOB, KDSR, FTSJ1, GBA1, RPS6KA3, ACO2, QPRT, BMP2, GABRG3, WDR48, MED9, DHX38, ARX, CSF2RA, PCDH8, CFTR, ATP6AP2, GALNT1, FAIM, SYNJ1, SOST, IPO8, RPL31, NUDCD2, OGA, SPART, ICOSLG, TGIF1, CHCHD4, CHST10, SLA, PCM1, CD7, BET1L, CBFA2T3, CARD6, TMPRSS2, CPAP, SLITRK5, ARHGEF7, TAMALIN, NINJ1, TBX4, MXRA7, CNGA3, TENT4A, NEUROD6, NAALAD2, SAT1, HTR1F, DSEL, RSPH1, RUNX2, SIDT1, PTPN9, SERPINA1, OAS2, P3H1, PRPH, PTCHD1, TOX, ECHDC3, SLC25A12, KCNJ12, PDGFD, FOXA2, SHARPIN, ME2, IGF2R, CYLD, EFHC2, MAOA, ROBO2, R3HCC1, MDH1B, EVX1, NRXN3, PTS, DCLRE1C, SPATS2L, FUNDC1, LALBA, IL1RAPL1, CAV1, ARHGAP21, MBNL2, WTIP, GRAP2, MINAR2, ABCA12, MED14, PPP5C, NCDN, SETDB2, RRM1, BAG6, COPS9, IGF2, EEF2K, FGL2, NCLN, ALCAM, RPGR, ACOT11, TNFRSF11A, CERK, PCYT1B, OSBP2, GNL1, TES, CDX2, JAM3, BACE2, NAGA, ENTPD3, FAM3B, POLA1, LANCL3, PHC3, ZEB2, TENM2, GALNS, TGIF2, BCOR, CBY2, DROSHA, NSMAF, MPI, EIF1AX, MYCBP2, BACE1, ACOT9, DYNLT3, CAMP, OPRD1, GNAS, GABBR2, REST, CREG2, SCHIP1, PIK3R5, REPS2, COL4A2, SPTBN1, GAPVD1, ST6GALNAC2, SOX9, NCR3, MAP3K15, CTPS2, DLL1, NME8, NFKBIL1, LFNG, ILK, SLC1A2, CRIM1, TECTA, TF, MYH11, SCN2A, NRN1, IL5, BRCA1, PDZD8, UIMC1, CFI, LPL, CAV2, UROC1, AQP8, RSPH6A, RAMP3, EPHA8, RS1, ASB1, ST7, USP9X, PGLYRP4, KGD4, MCTP1, CHGA, ADRA1A, ATXN1, TSGA10, SFTPA1, DFFB, PDLIM3, TGFBRAP1, AMH, AKAP9, DIO3, HAS1, PRRC2A, FDFT1, DDX52, TMEM135, RORC, SENP8, HPS3, TTC21B, FOXD3, ASCL4, TDO2, SNRPB, VCP, PLAU, OTC, EGFL6, RNPEPL1, NOL12, TSHZ1, SUCLG1, HERC2, TMEM47, TNF, MRTFA, SMS, TRAPPC8, PGBD2, EPHA3, FZD1, NEIL3, ATP6V1G2, MRPS10, UTP25, ADCY1, COL11A2, SYTL5, SUDS3, CPOX, CXADR, LSM14B, PHKA2, NMT2, LTB, HPX, PHEX, MCF2L, CAPZA3, CACNG3, ADARB2, NPAS2, TAP2, EIF4H, NR0B1, PRDM15, ARID1A, TCERG1L, RIOX2, DCUN1D1, MIEF2, FCRL4, EIF2S3, MTRR, SENP2, KCTD1, LENG8, DAD1, PRDM6, BAZ1A, LUM, UBE3A, TSSC4, SCN3B, NMD3, CA4, R3HDM1, TMSB4X, NCOA2, TBX20, ST6GALNAC5, CYBB, HUNK, HABP4, MINPP1, RFC3, NOP14, ARMC1, PUM3, SH3KBP1, KHDRBS2, PDCD2, CCKBR, CDK6, CLASP2, MRPL23, MTX1, ATG16L1, ACO1, SPIRE1, TSHR, PDK3, GABRB3, CLDN15, WNT4, RUNX1, SLAIN1, UGGT1, ZNF143, PECAM1, ECPAS, DSCAM, AHCTF1, LPIN1, AIP, SMAD7, GRIA4, DNAH12, GYG2, FREM2, SAMSN1, NWD1, ACER3, PRRG1, MET, DMRT1, NNMT, DDX10, DDX3X, LTA, FBLN2, CLDN18, SLC9A7, CDH12, CHL1, ESPN, LCP1, GXYLT1, TPST1, VIPR2, IRX2, PGLYRP1, CHFR, AIF1, PRKCD, SSH2, RAPGEF2, ME1, PDE5A, WWOX, CTTNBP2, MTERF1, CLCN4, DNMT3L, TNIP2, CASK, KDELR2, TEX2, TSPAN7, PPFIA3, MCCD1, PABPN1, AEBP1, MBTPS2, CACNA1C, TBXT, CTNND2, HNF1B, RP2, ASB7, TMEM179, KDM6A, HS3ST2, CLXN, MTERF2, IGH, BMAL2, CSN1S1, LEP, BLVRA, SMPX, EIF4G2, BCL3, TSC1, NOL11, SNED1, USF1, APOM, RAB27A, AHSP, STAG1, DMD, GATM, PDCL3
